Paper: PMC6520171
Gene lists read by software from the paper's tables and supplementary files (Rummagene). Names were converted to human gene symbols, whatever the organism studied; row order is not kept.

Column: v1.xml-TABLE_1-Genetic_Nomenclature
Genes (8): CRABP1, CRABP2, FABP5, RBP1, RBP2, RBP3, RBP4, RBP7
